Paper: PMC11285871 (part 1 of 2)
Source: Rummagene, which extracts columns of genes from supplementary tables. Genes are given as human symbols even where the study used another organism, and not in the table's order.

Column: PRO-33-e5128-s003.xlsx-Proteins-Gene_Symbol
Genes (2273): A1BG A2M AACS AAK1 AAR2 AARS1 AATF ABCC12 ABCE1 ABCF1 ABCF3 ACADVL ACAT1 ACAT2 ACBD3 ACIN1 ACLY ACOT1 ACOT13 ACOT7 ACP1 ACP6 ACSS1 ACSS3 ACTA1 ACTA2 ACTB ACTBL2 ACTC1 ACTG1 ACTL6A ACTN1 ACTN2 ACTN4 ACTR2 ACY1 ACYP2 ADAM10 ADAM17 ADAM22 ADAM8 ADAM9 ADAMTS15 ADAMTS3 ADD1 ADD3 ADI1 ADK ADM ADPGK ADPRS ADRM1 ADSL ADSS2 AFAP1L2 AFF4 AGA AGFG2 AGRN AHCTF1 AHCY AHNAK AHNAK2 AHSA1 AHSG AIDA AIMP1 AIMP2 AIP AK2 AKAP13 AKR1A1 AKR1B1 ALB ALCAM ALDH1A2 ALDH3A1 ALDH7A1 ALDH9A1 ALDOA ALKBH4 ALKBH5 ALOX15B ALYREF AMBRA1 AMIGO2 AMPD2 ANAPC10 ANAPC15 ANGPTL2 ANKIB1 ANKRD23 ANKRD54 ANKZF1 ANLN ANP32A ANP32E ANTXR1 ANXA2 ANXA3 ANXA4 ANXA5 ANXA6 AOX1 AP2A2 AP3D1 APBA3 APBB1IP APBB2 APEH APEX1 API5 APLP2 APOA1 APOC3 APOE APP APPL1 APRT ARCN1 ARF3 ARFGAP2 ARFGAP3 ARFIP1 ARFIP2 ARHGAP17 ARHGAP18 ARHGAP21 ARHGAP29 ARHGDIA ARHGDIB ARHGEF1 ARHGEF11 ARHGEF12 ARHGEF18 ARHGEF2 ARHGEF7 ARID1A ARID1B ARID4B ARMCX2 ARPC2 ARPC3 ARPC5 ARPP19 ASAH1 ASAP1 ASAP2 ASB9 ASL ASPH ASPSCR1 ATF6 ATF7IP ATG16L1 ATG3 ATIC ATOX1 ATP1B1 ATP2B1 ATP5F1A ATP5F1B ATP5IF1 ATP6AP1 ATP6AP2 ATP6V1B2 ATP6V1G2 ATRN ATRX ATXN2 ATXN2L ATXN3 AXL B2M B3GAT3 B4GALT1 B4GALT5 BACE2 BAG2 BAG3 BAG6 BAIAP2 BAK1 BANF1 BCAP31 BCAR1 BCAR3 BCHE BCKDK BCL2L11 BCL3 BCLAF1 BDNF BGLAP BICD2 BID BIN1 BLOC1S2 BLOC1S5 BLVRB BLZF1 BMP1 BMP4 BNIP1 BNIP3 BOD1L1 BOLA3 BPHL BPNT1 BPNT2 BPTF BRD4 BRK1 BSG BTF3 BTF3L4 BTN3A1 BUB3 BUD13 C11orf58 C11orf68 C17orf75 C19orf33 C1QBP C1QTNF3 C1orf116 C1orf52 C3 C5orf15 C5orf22 C7 C9orf40 CACHD1 CAD CALB2 CALCOCO1 CALCOCO2 CALD1 CALR CALU CAMK2A CAMLG CAMSAP2 CANT1 CANX CAP1 CAP2 CAPG CAPN1 CAPN2 CAPNS1 CAPRIN1 CAPZA1 CAPZA2 CAPZB CARHSP1 CARS1 CASKIN2 CASP6 CASP7 CAST CAV1 CBFB CBL CBLL1 CBX1 CC2D1A CC2D1B CCDC12 CCDC124 CCDC50 CCDC59 CCDC6 CCDC80 CCDC86 CCDC9 CCN1 CCN2 CCNDBP1 CCNL1 CCNY CCT2 CCT4 CCT5 CCT6A CCT7 CD164 CD276 CD2AP CD320 CD40 CD44 CD55 CD74 CD99 CD99L2 CDC16 CDC37 CDC42EP4 CDC50A CDC5L CDC73 CDCA3 CDCA5 CDCP1 CDH13 CDH4 CDK1 CDK13 CDKN2AIP CDR2L CDSN CDV3 CELSR2 CEMIP2 CENPV CEP170 CEP43 CERT1 CETN2 CFAP95 CFB CFDP1 CFH CFL1 CFL2 CHCHD3 CHCHD4 CHD2 CHD3 CHD4 CHMP4A CHMP5 CHMP7 CHRAC1 CHST11 CHST14 CIAO1 CIAO2B CIAPIN1 CIRBP CIT CKAP4 CKS1B CKS2 CLASP1 CLIC1 CLIC3 CLIC4 CLIC6 CLINT1 CLIP1 CLMN CLNS1A CLPB CLPP CLSTN1 CLSTN3 CLTA CLTB CLTC CLU CMBL CMC1 CNBP CNDP2 CNN2 CNN3 CNNM1 CNOT12 CNOT3 CNPY2 CNPY3 CNPY4 COA3 COA4 COG3 COG4 COG8 COL12A1 COL18A1 COL1A1 COL2A1 COL4A2 COL5A1 COL6A1 COL6A2 COLEC12 COMMD10 COPB2 COPG1 COPG2 COPRS COPS3 COPS4 COPS7A CORO1B CORO1C CORO7 COTL1 COX4I1 COX5A COX5B COX6A1 COX6B1 CPD CPE CPEB4 CPNE1 CPOX CPPED1 CPSF7 CPVL CREB1 CREBBP CREBZF CREG1 CRIM1 CRK CRKL CRNKL1 CROCC CROT CRTC2 CRYL1 CRYZ CSDE1 CSE1L CSF1 CSF2RA CSGALNACT2 CSNK1D CST1 CST2 CST3 CST4 CST7 CSTB CSTF2 CTBP1 CTBP2 CTH CTHRC1 CTIF CTNNA1 CTNNB1 CTNNBL1 CTNND1 CTSA CTSB CTSD CTSF CTSS CTSZ CTTN CUL3 CUL4B CUTA CUX1 CWC15 CXCL1 CXCL2 CXCL3 CYB5A CYB5B DAG1 DAP DBI DBN1 DBNL DCAF8 DCD DCP1A DCPS DCTN1 DCTN2 DCTN3 DCTPP1 DCUN1D1 DDAH1 DDAH2 DDB1 DDR1 DDT DDX17 DDX24 DDX39A DDX3X DDX42 DDX46 DDX5 DEK DENR DFFA DGCR2 DHX29 DHX38 DHX9 DIABLO DIAPH2 DIDO1 DKK1 DLD DLG1 DLGAP5 DLST DNAAF10 DNAJA2 DNAJA3 DNAJB1 DNAJB2 DNAJB6 DNAJC1 DNAJC10 DNAJC16 DNAJC17 DNAJC5 DNAJC8 DNAJC9 DNAL1 DNLZ DNM2 DNMBP DNMT1 DNTTIP1 DNTTIP2 DOHH DPF2 DPP3 DPP7 DPP9 DPY30 DPYD DPYSL2 DR1 DRAXIN DRG1 DSG1 DSG2 DSP DSTN DTNBP1 DUS3L DUT DVL3 DYNC1H1 DYNC1I2 DYNLRB2 EBAG9 ECE1 ECHS1 ECM1 EDC4 EDF1 EDN1 EEA1 EEF1A1 EEF1D EEF1G EEF2 EFEMP1 EFHD1 EFHD2 EFNA5 EGFR EGLN1 EHBP1L1 EHD1 EHD2 EHMT2 EIF2A EIF2AK2 EIF2B2 EIF2B4 EIF2B5 EIF2S1 EIF2S3 EIF3A EIF3B EIF3CL EIF3D EIF3E EIF3I EIF3J EIF3K EIF3L EIF4A1 EIF4A2 EIF4A3 EIF4B EIF4E EIF4EBP1 EIF4EBP2 EIF4G1 EIF4G3 EIF4H EIF5 EIF5A EIF5B EIF6 ELAVL1 EMD EMG1 EML4 ENAH ENGASE ENO1 ENO2 ENO3 ENOPH1 ENSA EPB41 EPB41L1 EPB41L2 EPCAM EPG5 EPHA2 EPHA5 EPHB2 EPN1 EPRS1 EPS15 EPS15L1 EPS8L2 ERAP1 ERCC1 ERCC6L ERGIC3 ERH ERICH1 ERP29 ERP44 ERRFI1 ESAM ESPNL ESYT1 ESYT2 ETF1 EWSR1 EXOC4 EXOC6 EXOSC10 EXOSC3 EXOSC4 EXOSC7 EXOSC8 EXOSC9 EZR F11R FABP5 FADD FAF1 FAH FAM107B FAM114A1 FAM20B FAM20C FAM50A FANCL FARSA FASN FASTKD4 FAT1 FAT4 FBL FBLN1 FBLN7 FBN1 FBP1 FDPS FDX1 FDX2 FH FHL1 FHL3 FHOD1 FILIP1L FJX1 FKBP15 FKBP1A FKBP2 FKBP4 FKBP5 FKBP9 FLG FLNA FLNB FLNC FMNL1 FN1 FNBP4 FNTA FOXK1 FOXP4 FRAS1 FREM3 FRYL FSCN1 FSTL1 FTH1 FTL FUBP1 FUBP3 FUS FUT8 FXN FXR1 FXR2 FYCO1 FZD6 G3BP1 G3BP2 G6PD GAA GABARAP GABARAPL1 GABPA GABPB1 GALC GALE GALNT1 GALNT10 GALNT2 GALNT5 GALNT7 GALT GAN GANAB GAPDH GAPVD1 GAS6 GBA1 GBE1 GBF1 GBP1 GC GCDH GCLC GCNT2 GDF15 GDI2 GEMIN5 GET4 GGA1 GGPS1 GIGYF2 GINM1 GIT2 GLA GLB1 GLCCI1 GLG1 GLMN GLO1 GLRX3 GLUD1 GM2A GMFB GMPS GNA11 GNA13 GNAI2 GNAI3 GNAS GNB1 GNG10 GNG12 GNPTG GNS GOLGA2 GOLGA3 GOLGA4 GOLGB1 GOLIM4 GOLM1 GOLM2 GOLPH3 GORASP1 GORASP2 GOSR2 GOT1 GOT2 GPC1 GPC6 GPHN GPI GPKOW GPN1 GPRC5A GRB2 GRHPR GRN GRSF1 GSK3B GSN GSS GSTM3 GSTM4 GSTO1 GSTP1 GTF2A1 GTF2E1 GTF2F1 GTF2H1 GTF2H4 GTF2I GUSB H1-0 H1-4 H6PD HABP4 HAT1 HBD HBEGF HCFC1 HDAC4 HDAC6 HDDC2 HDDC3 HDGF HDLBP HEBP1 HEG1 HELZ2 HERPUD1 HEXA HEXB HEXIM1 HGS HHIP HIBCH HIF1AN HINT1 HINT2 HIP1R HIRIP3 HLA-A HLA-B HLA-DPB1 HLA-E HLA-F HLA-G HMBS HMGA1 HMGB1 HMGB2 HMGN1 HMGN2 HMGN3 HMGN5 HMOX2 HNRNPA0 HNRNPA1 HNRNPA2B1 HNRNPA3 HNRNPAB HNRNPC HNRNPD HNRNPF HNRNPH1 HNRNPH3 HNRNPK HNRNPL HNRNPM HNRNPR HNRNPU HNRNPUL1 HNRNPUL2 HOMER3 HPCA HPRT1 HPX HRNR HS1BP3 HS3ST1 HSD17B4 HSDL2 HSP90AA1 HSP90AB1 HSP90B1 HSPA13 HSPA4 HSPA5 HSPA6 HSPA8 HSPA9 HSPB1 HSPD1 HSPH1 HTATIP2 HTATSF1 HTRA1 HTRA2 HTRA3 HTT HUWE1 HYOU1 HYPK IAH1 IARS2 ICAM1 IDH1 IDS IFI16 IFI27L2 IFI35 IFIT1 IFIT2 IFITM3 IGBP1 IGF2 IGF2R IGFBP1 IGFBP3 IGFBP4 IGFBP6 IGFBP7 IK IL13RA1 IL15RA IL1RAP IL6 ILF2 ILF3 IMMT IMPA1 IMPDH2 INCENP INF2 INIP IPO4 IPO5 IPO7 IQGAP1 IQSEC2 IRAK4 IRF2BP1 IRF2BP2 IRF2BPL IRF3 IRGQ IRS2 IRX4 ISCA2 IST1 ITGA2 ITGA3 ITGA6 ITGB1 ITGB4 ITIH2 ITIH3 ITM2B ITPA ITPRID2 ITSN1 JAG1 JMJD8 KARS1 KAT7 KAZALD1 KCMF1 KCTD12 KCTD3 KDM3B KGD4 KHDRBS1 KHSRP KIAA1143 KIAA1217 KIF1B KIF23 KIF2C KIF3B KIF4A KIF5B KISS1 KLC1 KLC2 KPNA2 KPNA3 KPNA4 KPNA6 KPNB1 KRT1 KRT10 KRT14 KRT17 KRT18 KRT19 KRT2 KRT33A KRT4 KRT5 KRT6B KRT7 KRT79 KRT8 KRT81 KRT9 KRTAP1-5 KRTAP9-1 KTN1 L1CAM LAGE3 LAMA2 LAMA5 LAMB2 LAMC1 LAMP1 LAMTOR1 LAMTOR4 LAP3 LARP1 LARP4 LARP4B LARP7 LARS2 LASP1 LAYN LBH LCMT1 LCP1 LDAF1 LDHA LDHB LDLR LEMD2 LEMD3 LEO1 LFNG LGALS1 LGALS3 LGALS3BP LGMN LIG1 LIG4 LIMA1 LIMCH1 LIMD2 LIMS2 LIN7C LIPG LMAN1 LMAN2 LMLN LMNA LMNB1 LMNB2 LMO7 LMOD1 LNPEP LONP1 LOX LOXL2 LPP LRBA LRCH4 LRP1 LRP11 LRP1B LRP8 LRRC37B LRRC47 LRRC59 LRRFIP1 LRRFIP2 LSM14A LSM3 LSM5 LTA4H LTBP1 LTBP2 LTBP4 LTBR LTF LUM LUZP1 LXN LYPLA1 LYPLA2 LYPLAL1 LZTFL1 M6PR MACF1 MAGEC1 MAGED2 MAGI1 MAGOHB MAN1A1 MAN1B1 MAN2A1 MAN2B1 MANBA MANBAL MANEAL MANF MAP1B MAP1S MAP2K1 MAP2K7 MAP4 MAP7D1 MAP7D3 MAPK1 MAPK14 MAPK1IP1L MAPK3 MAPRE1 MAPRE3 MARCKS MAT2A MATR3 MAVS MAX MBP MBTPS1 MCAM MCM2 MCM3 MCM4 MCM6 MCMBP MDC1 MDH2 MEA1 MEAF6 MECP2 MECR MED20 METAP2 METTL14 METTL2B METTL3 MFAP1 MFF MFGE8 MFSD6 MGAT1 MGAT2 MIA MIA3 MICA MICALL1 MICB MID1 MIEN1 MIF MINK1 MINPP1 MIX23 MKI67 MKLN1 MLST8 MMP14 MMP9 MNT MOB4 MOCS2 MON2 MORC1 MOSPD2 MPHOSPH8 MPRIP MRFAP1 MRPL12 MRPL49 MRPS28 MSH2 MSLN MSN MSRA MT1A MT1X MT2A MTA2 MTDH MTHFD1 MTHFD2 MTHFS MTMR1 MTMR9 MVP MXRA7 MXRA8 MYADM MYCBP MYEF2 MYH10 MYH9 MYL6 MYO1D MYO9B MYOF MZT1 MZT2B NAA10 NAA15 NAA30 NACA NACAD NAE1 NAGK NAGLU NAGPA NAMPT NANS NAP1L1 NAP1L4 NARS1 NASP NAT10 NAV2 NBN NBR1 NCAPD2 NCAPH NCBP1 NCDN NCK1 NCOA1 NCOA7 NCOR1 NDFIP1 NDRG1 NDRG3 NDUFAB1 NDUFV3 NEBL NECAP2 NEDD1 NEDD4 NEDD4L NEDD8 NEGR1 NEK9 NEMF NES NEU1 NEXN NFX1 NGDN NGFR NHERF1 NHERF2 NHP2 NIBAN1 NIBAN2 NIPSNAP3A NLGN1 NMD3 NME1 NMRAL1 NMT1 NNMT NOC3L NOG NOMO2 NONO NOP16 NOP2 NOP56 NOP58 NOTCH2 NPC1 NPDC1 NPLOC4 NPM1 NPM3 NR2C2AP NR3C1 NR3C2 NRCAM NRG1 NRP2 NSFL1C NSUN2 NT5E NTAN1 NTPCR NUCB1 NUCB2 NUCKS1 NUCLEOLIN NUDC NUDCD3 NUDT19 NUDT3 NUDT5 NUDT9 NUFIP2 NUMA1 NUP107 NUP153 NUP214 NUP98 NUPR1 NUSAP1 NXF1 NXT1 NXT2 OARD1 OAT OCIAD1 OGA OGFOD3 OGFR OGFRL1 OGT OLA1 OLFML2A OLFML3 OPA1 OPTN OS9 OSBPL3 OSBPL8 OSMR OSTM1 OTUD4 OXSR1 P4HA1 P4HB P4HTM PA2G4 PABPC1 PABPC3 PABPC4 PABPN1 PACS2 PACSIN2 PAF1 PAFAH1B2 PAFAH1B3 PAGE5 PAICS PAIP1 PAK1 PAK2 PALM PAM PANK2 PAPSS1 PARD3 PARK7 PARP1 PARVA PATL1 PAWR PC PCBP1 PCBP2 PCDHB12 PCDHB16 PCDHGB1 PCIF1 PCM1 PCMT1 PCNA PCNP PCNT PCSK1N PCSK9 PCYT1A PDAP1 PDCD10 PDCD5 PDCD6IP PDGFA PDGFB PDGFC PDHB PDIA3 PDIA4 PDIA5 PDIA6 PDLIM1 PDLIM3 PDLIM4 PDLIM5 PDLIM7 PDPR PDS5A PEA15 PEBP1 PEG10 PEPD PEX14 PEX19 PFDN2 PFDN4 PFKFB2 PFKL PFKP PFN1 PGK1 PGK2 PGLS PGM1 PGM2 PGM3 PGM5 PGP PGRMC1 PGRMC2 PHACTR4 PHAX PHB2 PHF23 PHF3 PHF5A PHF6 PHLDB2 PHPT1 PHTF1 PI4K2A PIGR PIH1D1 PIK3C2A PIK3IP1 PIK3R2 PIN1 PITPNA PITPNB PITPNM2 PJA2 PKLR PKM PKN1 PKN2 PLAA PLAU PLBD2 PLCB3 PLD3 PLEC PLEKHA5 PLEKHA6 PLEKHF1 PLEKHO2 PLG PLIN2 PLIN3 PLOD1 PLOD3 PLRG1 PLS3 PLTP PLXNB2 PML PMM2 PMPCB PNN PNPLA6 PNPO PODXL POFUT2 POFUT4 POGLUT3 POLE3 POLE4 POLR1C POLR1D POLR1E POLR1G POLR2I POLR2K POLR2M POTEF POU2F1 PPA2 PPDPF PPFIA1 PPIA PPIC PPID PPIF PPIH PPIL1 PPL PPM1B PPM1E PPME1 PPP1CA PPP1CC PPP1R10 PPP1R11 PPP1R12A PPP1R12C PPP1R13L PPP1R14B PPP1R18 PPP1R2 PPP1R7 PPP1R9B PPP2CB PPP2R1B PPP2R5C PPP2R5D PPP2R5E PPP3CA PPP4C PPP4R1 PPP4R2 PPP6C PPP6R1 PPP6R3 PPT1 PPWD1 PQBP1 PRB2 PRB4 PRDX1 PRDX2 PRDX4 PRDX6 PREP PRG4 PRKAA1 PRKAR1A PRKAR2A PRKCA PRKCI PRKCSH PRMT5 PRNP PROCR PROS1 PRP4K PRPF18 PRPF19 PRPF3 PRPF8 PRPH PRPS2 PRR4 PRRC1 PRRC2A PRRC2C PRSS2 PRSS23 PRTFDC1 PSAP PSAT1 PSEN1 PSIP1 PSMA1 PSMA3 PSMA4 PSMA6 PSMB1 PSMB10 PSMB4 PSMB6 PSMB7 PSMB9 PSMC1 PSMC2 PSMC3 PSMC4 PSMC5 PSMC6 PSMD11 PSMD13 PSMD2 PSMD3 PSMD4 PSMD5 PSMD6 PSMD9 PSME1 PSME2 PSME3IP1 PSMF1 PSMG1 PSPH PTBP1 PTGES3 PTK7 PTMA PTMS PTPN1 PTPN12 PTPN18 PTPN2 PTPN23 PTPRG PTPRJ PTPRK PTPRS PTPRU PTRHD1 PTX3 PUF60 PUM1 PVR PXDN PXN PYGB PYGL PYGO2 PZP QDPR QSOX1 QTRT1 RAB11A RAB11FIP5 RAB21 RAB2A RAB3GAP1 RAB5C RAB6A RABEP1 RABEP2 RABGAP1 RABIF RABL6 RAC3 RAD23A RAD23B RAI1 RAI14 RALA RALBP1 RALY RAMAC RAN RANBP1 RANBP2 RANBP3 RANGAP1 RAPGEF1 RARRES1 RARRES2 RAVER1 RBBP4 RBBP5 RBBP7 RBM10 RBM15 RBM17 RBM25 RBM3 RBM33 RBM34 RBM42 RBM5 RBMX RBP4 RBX1 RCN1 RCN2 RCN3 RCSD1 RDX REEP3 REEP4 REL RELA RELL1 RELT REPS1 RER1 REXO2 RFC1 RFTN1 RGS10 RGS19 RHOA RHOG RIMOC1 RING1 RIPK1 RNASE4 RNASEH2B RNASET2 RNF11 RNF113A RNF126 RNF146 RNF181 RNF214 RNF40 RNF5 RNH1 RNMT RNPEP RO60 ROBO4 ROCK1 ROCK2 RPA1 RPA2 RPE RPL11 RPL12 RPL13A RPL18 RPL18A RPL19 RPL22 RPL24 RPL27 RPL28 RPL30 RPL31 RPL35 RPL38 RPL5 RPL7 RPL7A RPL9 RPLP0 RPLP1 RPLP2 RPN2 RPRD2 RPS10 RPS11 RPS14 RPS16 RPS18 RPS19 RPS20 RPS21 RPS27 RPS29 RPS3 RPS3A RPS4X RPS5 RPS6 RPS9 RPSA RRAGB RRBP1 RRM2 RRM2B RRP15 RSF1 RSU1 RTF1 RTF2 RTN4 RUFY1 RUFY2 RUNX1 RUVBL2 RWDD4 RYBP S100A11 S100A16 S100A4 S100A6 SAA1 SAE1 SAFB SAFB2 SARM1 SARNP SART1 SBDS SBSN SCAF11 SCAMP1 SCAMP3 SCOC SCRIB SCRN1 SCYL1 SDC1 SDC4 SDCBP SDCCAG8 SDF4 SDHA SDK1 SEC13 SEC16A SEC23A SEC23B SEC24B SEC31A SEC61B SELENBP1 SEMA3A SEMA3B SEMA3C SEMA3E SEMA6B SEMA7A SENP3 SENP6 SEPSECS SEPTIN7 SEPTIN9 SERBP1 SERPINB1 SERPINB9 SERPINE1 SERPINF1 SERPINF2 SERPINH1 SERPINI1 SET SF1 SF3A1 SF3A2 SF3B1 SF3B2 SF3B4 SFN SFPQ SGCE SH3BGRL SH3BGRL3 SH3GL1 SH3GLB1 SH3GLB2 SH3KBP1 SH3PXD2A SH3PXD2B SHC1 SHFL SHISA4 SHISA5 SHMT2 SIL1 SIM1 SIPA1L3 SIRAL1 SLAIN2 SLBP SLC12A4 SLC12A7 SLC16A3 SLC29A1 SLC30A9 SLC34A3 SLC38A10 SLC39A10 SLC39A14 SLC39A6 SLC3A2 SLC4A2 SLC7A5 SLC9A6 SLC9A7 SLK SLTM SMAP2 SMARCA4 SMC4 SMC5 SMCHD1 SMG5 SMG9 SMPD1 SMPDL3A SMTN SNAPIN SND1 SNED1 SNRNP40 SNRPB SNRPC SNRPD2 SNRPD3 SNRPF SNTB1 SNW1 SNX1 SNX12 SNX15 SNX2 SNX27 SNX3 SNX30 SNX5 SOAT1 SOD1 SOD3 SON SORBS3 SORD SORT1 SP100 SP3 SPAG7 SPAG9 SPATS2L SPEN SPINT2 SPOCK3 SPON2 SPP1 SPRED1 SPRED2 SPTAN1 SPTBN1 SQSTM1 SRA1 SRFBP1 SRGAP2 SRGN SRI SRM SRP14 SRP68 SRP72 SRRM2 SRRT SRSF11 SRSF2 SRSF3 SSB SSBP1 SSNA1 SSRP1 ST13 ST8SIA4 STAM STAM2 STAMBP STATH STAU1 STC1 STIM1 STIP1 STK10 STK24 STK38 STK4 STMN1 STOML2 STRAP STX10 STX12 STX7 SUB1 SUGT1 SUMF1 SUMF2 SUMO1 SUPT16H SUPT4H1 SUPT5H SUPT6H SURF6 SVIL SWAP70 SYAP1 SYF2 SYMPK SYNCRIP SYNE2 SYNJ2 SYNM SYNRG SZRD1 TACC1 TACC3 TACSTD2 TAF10 TAF5 TAF7 TAF8 TAGLN TAGLN2 TALDO1 TAPT1 TARDBP TARS1 TASOR TAX1BP3 TBC1D10A TBC1D10B TBC1D2 TBC1D4 TBC1D5 TBCA TBCB TBCE TBL1XR1 TCEA1 TCEAL4 TCF25 TCOF1 TCP1 TDP1 TERF2IP TES TF TFAM TFG TFPI2 TFRC TGFA TGFB1 TGFB1I1 TGFB2 TGFBI TGM2 TGOLN2 THBS1 THG1L THOP1 THRAP3 THSD4 THTPA THUMPD1 TIAL1 TIMM8A TIMM8B TIMP1 TIMP2 TINAGL1 TJP1 TJP2 TK1 TKT TLE3 TLN1 TMBIM1 TMED1 TMED4 TMEM106B TMEM131 TMEM132A TMEM165 TMEM245 TMEM44 TMEM50A TMEM59 TMOD3 TMPO TMSB10 TMSB4X TNFRSF10A TNFRSF10B TNFRSF10D TNFRSF12A TNFRSF1A TNFRSF1B TNFRSF21 TNFSF13 TNFSF15 TNPO1 TNPO3 TNRC6B TNS3 TOLLIP TOM1 TOMM34 TOP1 TOP2A TOR1AIP1 TOR1B TOR4A TOX4 TP53BP1 TP53I11 TPBG TPD52L2 TPI1 TPM1 TPM3 TPM4 TPP1 TPR TPRN TPT1 TPX2 TRA2A TRA2B TRAP1 TRAPPC1 TRIL TRIM16 TRIM2 TRIM21 TRIM28 TRIO TRIOBP TRIP10 TRIP12 TRIP4 TRIP6 TRMT13 TRMT5 TRPC4AP TRPV3 TSC1 TSC2 TSC22D1 TSC22D4 TSLIG3A TSNAX TSPYL5 TSR2 TSSC4 TST TSTD1 TTC1 TTR TUBA1B TUBA1C TUBA4B TUBB TUBB4B TUBB8 TUBGCP3 TUFM TWF1 TWF2 TXLNA TXN2 TXNDC15 TXNDC17 TXNDC5 TXNL1 TXNRD1 TYMS TYW5 U2AF2 U2SURP UAP1L1 UBA1 UBA2 UBA3 UBA5 UBA52 UBA6 UBA7 UBAP2 UBAP2L UBE2D3 UBE2E2 UBE2F UBE2G1 UBE2K UBE2L3 UBE2NL UBE2O UBE2R2 UBE2V2 UBE2Z UBE3C UBFD1 UBL3 UBL5 UBQLN1 UBQLN2 UBQLN4 UBR1 UBR4 UBXN1 UBXN4 UBXN7 UCHL3 UCHL5 UGP2 UPF3B UPP1 UQCRB UQCRH UROD USF1 USO1 USP10 USP11 USP14 USP15 USP19 USP5 UTRN UXS1 VAC14 VAMP2 VAMP3 VAMP8 VAPA VAPB VASN VASP VAT1 VBP1 VCAM1 VCL VCP VDAC1 VEGFA VEGFB VEGFC VILL VIM VPS37A VPS51 VTN WARS1 WBP11 WDFY2 WDR1 WDR20 WDR24 WDR33 WDR4 WDR44 WDR5 WDR70 WFS1 WIPF1 WIPF2 WIPI1 WIPI2 WIZ WNK1 WNT5B XPA XPNPEP1 XPO1 XRCC5 XRCC6 XTBD1 XYLT2 YAF2 YAP1 YARS1 YBX1 YEATS2 YIF1A YIF1B YIPF3 YLPM1 YTHDC1 YTHDF1 YTHDF2 YWHAB YWHAE YWHAG YWHAH YWHAQ YWHAZ YY1 ZBTB7A ZC3H14 ZC3H15 ZC3H4 ZC3HC1 ZDHHC5 ZFAND1 ZFAND5 ZFP36L1 ZFR ZFR2 ZFYVE19 ZFYVE28 ZMAT2 ZMYND8 ZNF14 ZNF185 ZNF207 ZNF24 ZNF316 ZNF350 ZNF384 ZNF428 ZNF593 ZNF598 ZNF622 ZNF638 ZW10 ZYX

Column: PRO-33-e5128-s002.xlsx-Proteins-Gene_Symbol
Genes (2401): A2M AACS AADAT AAMDC AARS1 AARSD1 AASDHPPT ABCE1 ABCF1 ABCF2 ABHD14A ABI1 ABL2 ABRACL ACAA2 ACACA ACADM ACADVL ACBD3 ACLY ACO1 ACO2 ACOT7 ACOT9 ACP1 ACP2 ACP6 ACSL4 ACSS2 ACTB ACTBL2 ACTL6A ACTN1 ACTR10 ACTR1A ACTR2 ACY1 ACYP1 ACYP2 ADAM17 ADAM19 ADAM9 ADAMTSL1 ADAMTSL2 ADAR ADD1 ADD3 ADGRE5 ADGRF5 ADH5 ADI1 ADK ADPRS ADRM1 ADSL ADSS2 AFAP1 AFAP1L2 AFDN AFF4 AFG3L2 AGA AGFG1 AGL AGO2 AGRN AHCY AHNAK AHNAK2 AHSA1 AIMP1 AIMP2 AIP AJUBA AK1 AK2 AK3 AKAP8 AKAP8L AKR1A1 AKR1B1 AKR1C3 AKR7A2 AKT1S1 ALAD ALCAM ALDH16A1 ALDH2 ALDH3A1 ALDH6A1 ALDH7A1 ALDH9A1 ALDOA ALDOB ALDOC ALK ALKBH5 ALYREF AMDHD2 AMOT AMPD2 ANG ANKFY1 ANKRD28 ANLN ANOS1 ANP32A ANP32B ANP32E ANTXR1 ANXA1 ANXA2 ANXA3 ANXA4 ANXA6 AP1B1 AP1G1 AP1G2 AP2A1 AP2B1 AP2M1 AP2S1 AP3B1 APAF1 APBB1IP APEH APEX1 API5 APLP1 APLP2 APOC1 APP APRT ARCN1 ARF4 ARF6 ARFGAP1 ARFGAP3 ARFIP1 ARGLU1 ARHGAP1 ARHGAP12 ARHGAP18 ARHGDIA ARHGDIB ARHGEF1 ARHGEF12 ARHGEF2 ARHGEF7 ARIH1 ARIH2 ARK2N ARL2 ARL3 ARL8B ARPC1A ARPC1B ARPC2 ARPC3 ARPC4 ARPC5 ARPIN ARPP19 ARRB1 ASAH1 ASF1A ASF1B ASH2L ASL ASNS ASPH ASPSCR1 ATAD3B ATF6B ATG16L1 ATIC ATP1A1 ATP1B1 ATP1B3 ATP2B1 ATP5F1A ATP5F1B ATP5IF1 ATP6AP2 ATP6V1A ATP6V1B2 ATP6V1C1 ATP6V1E1 ATP6V1G1 ATRN ATXN10 ATXN2 ATXN2L AUP1 B2M B3GNT2 B4GALT1 B4GALT4 B4GALT5 B4GAT1 BABAM2 BACC1 BAD BAG2 BAG3 BAG6 BANF1 BAX BCAM BCAP31 BCAR1 BCAT1 BCAT2 BCCIP BCL10 BCL2L1 BCLAF1 BDH2 BICD1 BIN1 BKGD BLMH BLOC1S3 BLVRB BMP4 BMP6 BOD1L1 BOLA3 BOP1 BPGM BPHL BPNT2 BRCC3 BRD3 BRK1 BROX BTD BTF3 BTF3L4 BTN2A1 BUB3 BUD31 BYSL BZW1 BZW2 C11orf68 C11orf98 C1R C1orf122 C1orf198 C1orf56 C2 C3 C4A C5 CA13 CAB39 CACYBP CAD CALB2 CALD1 CALM1 CALR CALU CAMK1 CAMK2D CAMSAP2 CAND1 CANT1 CANX CAP1 CAP2 CAPG CAPN1 CAPN2 CAPNS1 CAPRIN1 CAPZA1 CAPZA2 CAPZB CARS1 CASK CASP4 CASP6 CASP8 CAT CAVIN1 CAVIN3 CBFB CBL CBR1 CBR3 CC2D1B CCAR1 CCAR2 CCDC12 CCDC124 CCDC186 CCDC22 CCDC25 CCDC47 CCDC50 CCDC6 CCDC63 CCDC80 CCDC9 CCN1 CCN2 CCN3 CCS CCT2 CCT3 CCT4 CCT5 CCT6A CCT7 CCT8 CD109 CD14 CD151 CD2AP CD46 CD47 CD58 CD63 CD74 CD82 CD99L2 CDA CDC26 CDC27 CDC34 CDC37 CDC5L CDC73 CDCP1 CDH11 CDH4 CDK1 CDK16 CDK17 CDK2 CDK5 CDK9 CDKN1B CDKN2AIP CDON CDV3 CDYL CEMIP CEP170 CEP55 CERT1 CETN2 CFAP20 CFB CFL1 CFL2 CFP CGAS CGN CHAC2 CHAF1B CHCHD3 CHCHD4 CHERP CHID1 CHLSN CHMP2A CHMP2B CHMP4B CHMP5 CHORDC1 CHST11 CHST12 CIAO1 CIAPIN1 CILP2 CIRBP CKAP4 CKB CKS2 CLASP1 CLASP2 CLIC1 CLIC4 CLIC6 CLINT1 CLIP1 CLMP CLSTN1 CLSTN3 CLTA CLTB CLTC CLU CLUH CMBL CMPK1 CMTR1 CNBP CNDP2 CNN2 CNOT12 CNOT2 CNOT3 CNOT4 CNP CNPY2 CNPY3 CNPY4 CNTNAP3B COA4 COA6 COASY COL11A1 COL18A1 COL1A1 COL5A1 COL6A1 COL6A2 COLEC12 COLGALT1 COMMD8 COMP COPB1 COPB2 COPE COPG1 COPRS COPS2 COPS3 COPS4 COPS5 COPS7B CORO1B CORO1C COTL1 COX16 COX5B COX6B1 CPA4 CPD CPE CPOX CPPED1 CPSF6 CPT2 CPVL CRIM1 CRIP2 CRK CRKL CRYBG3 CRYZ CS CSDE1 CSE1L CSF1 CSF2 CSF2RA CSK CSNK1G3 CSNK2A1 CSPG4 CST1 CST2 CST3 CST4 CST6 CST7 CSTB CSTF1 CSTF2 CSTF2T CTBS CTH CTHRC1 CTNNA1 CTNNBIP1 CTNND1 CTPS1 CTR9 CTSA CTSB CTSC CTSD CTSF CTSH CTSL CTSO CTSS CTSV CTTN CTTNBP2NL CUL3 CUL4A CUL4B CUL5 CWC15 CWC27 CWF19L1 CXCL8 CXorf38 CYCS CYFIP1 CYRIB CZIB DAG1 DAZAP1 DBN1 DBNL DCAF6 DCBLD2 DCP1A DCPS DCTN1 DCTN2 DCTN4 DCTPP1 DCUN1D1 DCUN1D4 DDAH1 DDAH2 DDB1 DDI2 DDR1 DDT DDX1 DDX17 DDX21 DDX23 DDX3X DDX42 DDX46 DDX5 DDX6 DECR1 DEK DENND10 DENR DEPDC1 DES DFFA DGUOK DHFR DHX15 DHX16 DHX9 DIABLO DIAPH1 DIS3 DIS3L2 DKK1 DLD DLG1 DLGAP4 DLGAP5 DLK2 DMD DNAAF10 DNAAF5 DNAJA1 DNAJB1 DNAJB11 DNAJB14 DNAJB6 DNAJC1 DNAJC21 DNAJC3 DNAJC7 DNAJC8 DNAJC9 DNASE2 DNM2 DNMBP DNMT1 DOCK5 DOCK7 DPP3 DPP7 DPP9 DPY30 DPYD DPYSL2 DR1 DRAP1 DRG1 DSG2 DST DSTN DTD1 DTNBP1 DTYMK DUS3L DUSP12 DUT DYNC1H1 DYNLRB1 EBAG9 ECE1 ECHDC1 ECHS1 ECI1 ECM1 EDF1 EDIL3 EEA1 EEF1A1 EEF1A2 EEF1G EEF2 EFEMP1 EFHD2 EFL1 EFNB2 EFNB3 EFTUD2 EGFR EGLN1 EHBP1 EHBP1L1 EHD1 EHD2 EHD4 EIF1 EIF1AX EIF2A EIF2AK2 EIF2B1 EIF2B3 EIF2B4 EIF2B5 EIF2S1 EIF2S2 EIF2S3 EIF3B EIF3CL EIF3D EIF3E EIF3G EIF3H EIF3I EIF3J EIF3L EIF4A1 EIF4A2 EIF4A3 EIF4B EIF4E EIF4E2 EIF4EBP1 EIF4G1 EIF4G2 EIF4G3 EIF4H EIF5 EIF5B EIF6 ELAVL1 ELL ELMO2 ELOB ELP6 EMD EML4 ENAH ENO2 ENOPH1 ENPP1 ENSA ENY2 EPB41L1 EPB41L2 EPHA2 EPHA4 EPHB2 EPM2AIP1 EPN1 EPN2 EPPK1 EPS15L1 EPS8 EPS8L2 ERAP1 ERC1 ERH ERO1A ERP29 ERP44 ESAM ESPN ESYT1 ESYT2 ETF1 ETFA ETFB ETHE1 EWSR1 EXOC4 EXOC7 EXOSC2 EXOSC6 EXOSC7 EXOSC9 EXT1 EXT2 EZR F13A1 F2 FABP5 FADD FAF1 FAF2 FAH FAHD1 FAM107B FAM114A1 FAM20C FAM50A FARP1 FARSA FARSB FASN FAT1 FAT4 FAU FBL FBLN1 FBLN7 FBN1 FCHSD1 FDX1 FEN1 FERMT2 FGFBP3 FGFR1 FGFRL1 FH FHIT FHL3 FIS1 FKBP1A FKBP2 FKBP3 FKBP4 FKBP7 FLII FLNA FLNB FLNC FLOT1 FLRT2 FLT3LG FMNL1 FN1 FN3KRP FNBP1L FRAS1 FRMD6 FSCN1 FSTL1 FTH1 FTL FTO FUBP1 FUBP3 FUCA2 FURIN FUT8 FXR1 G3BP2 G6PD GAA GAB1 GABARAP GABARAPL1 GABARAPL2 GALC GALE GALK1 GALM GALNT2 GALNT5 GALT GAMT GANAB GAPDH GAPVD1 GARS1 GAS6 GATAD2A GATD1 GBA1 GBE1 GBF1 GBP1 GBP2 GC GCHFR GCLC GCLM GCNT1 GDI1 GDI2 GET3 GFPT1 GFUS GGA1 GGH GIGYF2 GINS1 GINS4 GIPC1 GIT2 GLB1 GLG1 GLO1 GLOD4 GLRX3 GLUD1 GLUL GLYR1 GM2A GMDS GMFB GMPPB GMPR2 GMPS GNA11 GNAI3 GNAO1 GNAS GNB1 GNB2 GNB4 GNG11 GNL1 GNPDA1 GNPTG GNS GOLGA3 GOLGA4 GOLGA8N GOLIM4 GOLM1 GOLPH3L GORASP2 GOSR2 GOT1 GOT2 GPALPP1 GPC1 GPI GPS1 GPX3 GRB10 GRB2 GRHPR GRIPAP1 GRPEL1 GRSF1 GSDME GSN GSPT1 GSR GSTM1 GSTM3 GSTO1 GSTP1 GSTZ1 GTF2F1 GTF2F2 GTF2I GTF3C4 GUK1 GUSB GXYLT1 GYG1 H1-10 H1-3 H2AC6 H2BC12 HABP4 HADH HAGH HARS1 HAT1 HCFC1 HDAC1 HDDC3 HDGF HDHD3 HDLBP HEBP1 HEBP2 HEG1 HERC4 HEXA HEXB HEXIM1 HGH1 HGS HIBCH HINT1 HINT2 HIP1R HK1 HK2 HLA-B HLA-DRA HLCS HMBS HMGA1 HMGA2 HMGB1 HMGCS1 HMGN1 HMGN2 HMGN3 HMGN4 HMOX1 HMOX2 HNMT HNRNPA0 HNRNPA1 HNRNPA2B1 HNRNPA3 HNRNPAB HNRNPC HNRNPDL HNRNPF HNRNPH1 HNRNPH2 HNRNPH3 HNRNPK HNRNPL HNRNPM HNRNPU HNRNPUL1 HP1BP3 HPCAL1 HPRT1 HRAS HS1BP3 HS3ST1 HS3ST3B1 HS6ST1 HSD17B4 HSP90AA1 HSP90AB1 HSP90B1 HSPA13 HSPA1B HSPA1L HSPA2 HSPA4 HSPA4L HSPA6 HSPA8 HSPA9 HSPB1 HSPD1 HSPE1 HSPG2 HSPH1 HTATIP2 HTATSF1 HTRA1 HTRA2 HTT HUWE1 HYI HYOU1 HYPK IARS1 IARS2 ICAM1 IDE IDH1 IDH2 IDS IDUA IFI16 IFI35 IFIT1 IFIT2 IFIT3 IGBP1 IGF1 IGF2 IGF2BP2 IGF2R IGFBP3 IGFBP6 IGFBP7 IK IKBKG IL13RA1 IL18 IL1RAP IL6 IL6ST ILDR2 ILF2 ILF3 ILK ILKAP IMPA1 IMPA2 IMPDH1 IMPDH2 INF2 INPP1 IPO4 IPO5 IPO7 IPO8 IPO9 IQGAP1 IQSEC2 IREB2 IRF3 IRS1 ISG15 IST1 ITGA2 ITGA3 ITGA5 ITGA6 ITGAV ITGB1 ITGB4 ITGB5 ITIH1 ITIH2 ITIH3 ITM2B ITSN1 JAG1 JAKMIP3 JPT1 JPT2 KARS1 KCMF1 KCTD12 KDM3B KGD4 KHDRBS1 KHSRP KIF13B KIF2A KIF3B KIF4A KIF5B KIFBP KIRREL1 KLC1 KLC2 KMT2A KNDC1 KPNA1 KPNA3 KPNA6 KPNB1 KRI1 KRT18 KRT19 KRT39 KRT7 KTN1 KYAT1 KYAT3 LAGE3 LAIR2 LAMB1 LAMB3 LAMC1 LAMC2 LAMP1 LANCL1 LANCL2 LAP3 LARP1 LARP4B LARS1 LARS2 LASP1 LAYN LBH LBR LCMT1 LCN2 LDHB LDLR LEO1 LGALS1 LGALS3 LGALS3BP LGALS8 LGMN LHPP LIMA1 LIMS1 LIN7C LMAN1 LMAN2 LMNA LMNB1 LMNB2 LNPEP LOC102724023 LONP1 LOXL2 LPIN1 LPP LRCH3 LRP1 LRP11 LRP12 LRP5 LRP6 LRPAP1 LRPPRC LRRC1 LRRC47 LRRC59 LRRFIP1 LRRFIP2 LSM12 LSM14A LSM2 LSM3 LSM4 LSM5 LSM6 LSM7 LSM8 LSR LSS LTA4H LTBP1 LTBP2 LTBP3 LTBP4 LTBR LTV1 LUC7L LUC7L2 LUM LUZP1 LXN LYPLA2 LZIC LZTFL1 MACF1 MAD2L1 MAF1 MAGED2 MAMDC2 MAN1A2 MAN1B1 MAN2A1 MAN2B1 MAN2B2 MANBA MANF MAP1B MAP1LC3A MAP1LC3B MAP1S MAP3K7 MAP4K4 MAP7 MAP7D1 MAP7D3 MAPK1 MAPK14 MAPK3 MAPKAPK2 MAPKAPK3 MAPRE1 MAPRE3 MARS1 MAT2B MATN3 MATR3 MAVS MAX MB MBNL2 MBP MBTPS1 MCAM MCFD2 MCM2 MCM4 MCM5 MCM6 MCM7 MCMBP MCRIP1 MDH2 MDP1 MEAK7 MED18 MELTF MERTK MESD MET METAP1 METAP2 METRNL METTL14 MFAP2 MGAT1 MGAT2 MGAT4B MGAT5 MICA MICB MID1 MIF MITD1 MIX23 MKI67 MLEC MLPH MMAB MMP14 MMS19 MOB1A MOB1B MOB2 MOB3A MORF4L2 MPHOSPH8 MPI MPRIP MPST MRC2 MRE11 MRGBP MRPL47 MRPL58 MRTFB MRTO4 MSH2 MSLN MSN MSRA MTA2 MTHFD1 MVB12A MVP MYCBP2 MYD88 MYDGF MYG1 MYH10 MYH9 MYL12B MYL4 MYL6 MYL6B MYL9 MYO1B MYO1C MYOF MZT1 MZT2A NAA10 NAA15 NAA20 NAA25 NAA30 NAA50 NABP2 NACA NADK2 NADSYN1 NAE1 NAGA NAGLU NAMPT NANS NAP1L1 NAP1L4 NAPA NAPG NAPRT NARS1 NASP NAT1 NAXE NBR1 NCAM1 NCAPD2 NCAPG NCAPH NCBP1 NCBP2 NCBP3 NCK1 NCKAP1 NCOA5 NCOA6 NCSTN NDE1 NDNF NDST1 NDUFA3 NECAP1 NECTIN3 NEDD4L NEDD8 NEFL NELFA NELFB NELFE NEMF NENF NEO1 NES NEU1 NEXN NFXL1 NFYA NFYC NHEJ1 NHERF1 NHERF2 NHLRC2 NHLRC3 NIBAN1 NIPBL NIPSNAP3A NIPSNAP3B NISCH NIT1 NIT2 NLN NME2 NMRAL1 NNMT NOG NOL3 NOL7 NONO NOP14 NOP16 NOP2 NOP56 NOSIP NOTCH2 NPC1 NPEPPS NPLOC4 NPM1 NQO2 NR2C2AP NRAS NRCAM NRG1 NRGN NRP1 NRP2 NSF NSFL1C NSRP1 NSUN2 NT5C NT5C2 NT5DC2 NT5DC3 NT5E NTAN1 NUB1 NUCB1 NUCB2 NUCKS1 NUCLEOLIN NUDC NUDCD1 NUDCD2 NUDCD3 NUDT1 NUDT21 NUDT3 NUDT4 NUDT5 NUDT9 NUFIP2 NUMA1 NUMB NUP153 NUP214 NUP43 NUP50 NUP54 NUP62 NUP85 NUP93 NXN OAT OBI1 OCIAD1 OCRL OGA OGDH OGFR OGT OLA1 OLFML2A OPLAH OPTN OR5AU1 OS9 OSBP OSGEP OSTF1 OTUB1 OTUB2 OTUD4 OTUD6B OVCA2 OXCT1 OXSR1 P3H1 P4HA1 P4HB PA2G4 PABIR1 PABIR2 PABPC1 PABPC4 PABPN1 PACSIN2 PAFAH1B1 PAFAH1B2 PAGE5 PAICS PAIP1 PAIP2 PAK1 PAK2 PALLD PALM PALM2AKAP2 PAM PAPOLA PAPPA PAPSS1 PARK7 PARP1 PARVA PAWR PAXX PBDC1 PC PCBD1 PCBP1 PCBP2 PCDHB13 PCDHB16 PCDHB9 PCDHGB1 PCDHGB2 PCK2 PCLAF PCMT1 PCNA PCNP PCTP PCYT1A PCYT2 PDAP1 PDCD10 PDCD6IP PDE12 PDE6D PDGFC PDGFRB PDGFRL PDHA1 PDIA3 PDIA4 PDIA6 PDLIM1 PDLIM2 PDLIM3 PDLIM4 PDLIM5 PDLIM7 PDS5A PDXK PEA15 PEBP1 PEF1 PELO PEPD PEX14 PFAS PFDN1 PFDN2 PFDN6 PFKL PFKM PFKP PFN1 PFN2 PGAM1 PGD PGGT1B PGK1 PGM1 PGM2 PGM2L1 PGM3 PGP PGRMC1 PHAX PHF23 PHF3 PHF5A PHF6 PHLDA1 PHPT1 PHYHD1 PHYKPL PICALM PIN1 PIN4 PIP4K2A PIP4K2C PIR PITHD1 PITPNA PITPNB PITRM1 PJA2 PKM PKN1 PLA2G15 PLAT PLAU PLAUR PLBD2 PLCB3 PLCG1 PLD3 PLEKHA5 PLEKHF2 PLIN3 PLOD1 PLOD2 PLOD3 PLPBP PLS3 PLTP PLXNA1 PLXNB2 PLXND1 PM20D2 PML PMM1 PMPCB PNN PNP PODXL POFUT1 POGLUT1 POGLUT3 POLD1 POLDIP2 POLE3 POLR1C POLR1D POLR2G POLR2H POLR2I POLR2J POR POSTN POTEI PPA1 PPA2 PPIA PPIB PPIC PPID PPIE PPIF PPIH PPIL1 PPIL3 PPIL4 PPL PPM1A PPM1B PPM1F PPM1G PPP1CA PPP1CB PPP1CC PPP1R11 PPP1R12C PPP1R14B PPP1R18 PPP1R2 PPP1R7 PPP1R8 PPP1R9B PPP2CB PPP2R1A PPP2R2A PPP2R5D PPP3CA PPP4C PPP4R1 PPP4R2 PPP4R3A PPP5C PPP6C PPP6R3 PPT1 PPT2 PPWD1 PQBP1 PRAG1 PRCC PRCP PRDX1 PRDX2 PRDX3 PRDX4 PRDX5 PRDX6 PRKACA PRKAR1A PRKAR2A PRKCSH PRKDC PRMT1 PRMT5 PROS1 PROSER2 PRPF19 PRPF3 PRPF4 PRPF8 PRPSAP1 PRPSAP2 PRRC1 PRRC2C PRSS2 PRSS22 PRSS23 PSAP PSAT1 PSMA1 PSMA2 PSMA3 PSMA4 PSMA6 PSMA7 PSMB1 PSMB10 PSMB3 PSMB4 PSMB5 PSMB6 PSMB7 PSMB8 PSMB9 PSMC1 PSMC2 PSMC3 PSMC4 PSMC5 PSMC6 PSMD1 PSMD11 PSMD12 PSMD13 PSMD2 PSMD3 PSMD4 PSMD5 PSMD6 PSMD7 PSMD8 PSMD9 PSME1 PSME2 PSME3 PSME3IP1 PSMF1 PSMG4 PSPC1 PSPH PTBP1 PTER PTGES3 PTK2 PTK7 PTMA PTMS PTN PTPN1 PTPN11 PTPN12 PTPN23 PTPRF PTPRG PTPRK PTPRM PTPRS PTPRU PTTG1IP PUF60 PUM1 PURA PUS7 PVR PXN PYCARD PYCR3 PYGB PYGL PYM1 PYURF QARS1 QNG1 QSOX1 QSOX2 QTRT1 RAB10 RAB11A RAB11B RAB11FIP1 RAB14 RAB1A RAB21 RAB2A RAB35 RAB5A RAB5B RAB5C RAB6A RAB7A RAB8B RABEP1 RABGGTA RACK1 RAD21 RAD23A RAD50 RAE1 RAI14 RALA RAMAC RAN RANBP1 RANBP2 RANBP3 RANGAP1 RAP1B RAP1GDS1 RARRES2 RARS1 RASA1 RAVER1 RBBP5 RBBP6 RBFOX2 RBM12 RBM17 RBM22 RBM25 RBM3 RBM39 RBM4 RBM5 RBM6 RBMX RBP4 RBX1 RCC1 RCC2 RCN1 RCN2 RCN3 RCSD1 RDX RECK REPS1 REPS2 REXO2 RGS7 RHOG RIC8A RIDA RIGI RIPK1 RMDN1 RNASE4 RNASEH2A RNASET2 RNF113A RNF167 RNF20 RNF214 RNH1 RNMT RNPEP RO60 ROBO4 ROCK1 ROCK2 ROR1 RPA1 RPA2 RPAP3 RPE RPL10 RPL10A RPL11 RPL12 RPL13 RPL13A RPL14 RPL15 RPL17 RPL18 RPL19 RPL22 RPL22L1 RPL23 RPL23A RPL24 RPL26 RPL27 RPL27A RPL28 RPL29 RPL3 RPL30 RPL31 RPL32 RPL34 RPL35 RPL35A RPL36 RPL37 RPL37A RPL38 RPL4 RPL5 RPL7 RPL7A RPL8 RPLP0 RPP25 RPRD1B RPS10 RPS11 RPS12 RPS13 RPS14 RPS15A RPS16 RPS17 RPS18 RPS19 RPS20 RPS21 RPS23 RPS24 RPS25 RPS29 RPS3 RPS3A RPS4X RPS5 RPS6 RPS6KA4 RPS7 RPS8 RPS9 RPSA RPUSD2 RRAS2 RRBP1 RRM2B RRP15 RSF1 RSU1 RTCA RTCB RTRAF RUFY1 RUVBL2 RWDD4 S100A13 S100A16 S100A4 S100A6 SAA2 SAAL1 SAE1 SAFB SAFB2 SARNP SARS1 SART1 SART3 SBDS SCAMP2 SCAMP3 SCFD1 SCG2 SCLY SCRIB SCRN1 SCRN2 SCRN3 SCYL1 SDAD1 SDC4 SDCBP SDF4 SDHA SDHAF2 SEC13 SEC14L2 SEC24C SEC31A SEC61B SECTM1 SELENBP1 SEM1 SEMA3C SEMA4B SEMA4C SEMA4D SEMA6B SEMA7A SEPHS1 SEPTIN10 SEPTIN2 SEPTIN7 SEPTIN9 SERBP1 SERPINB1 SERPINB8 SERPINB9 SERPINE2 SERPINF1 SERPINF2 SERPINH1 SET SETD7 SF1 SF3A1 SF3A3 SF3B1 SF3B2 SF3B3 SFN SFPQ SFSWAP SGTA SH2D4A SH3BGRL SH3BGRL3 SH3BP1 SH3BP5L SH3GLB1 SH3GLB2 SH3KBP1 SHC1 SHMT1 SHMT2 SIAE SIKE1 SIL1 SIRT5 SKP1 SLC1A5 SLC29A1 SLC2A1 SLC2A3 SLC31A1 SLC39A10 SLC39A6 SLC3A2 SLC44A2 SLC7A5 SLIT2 SLK SLTM SMARCA5 SMARCC2 SMC1A SMC3 SMC4 SMG6 SMNDC1 SMPDL3A SMS SMTN SMU1 SMYD5 SNAP23 SNAPIN SND1 SNED1 SNRNP200 SNRNP70 SNRPA SNRPA1 SNRPB SNRPB2 SNRPD2 SNRPE SNU13 SNW1 SNX12 SNX15 SNX17 SNX2 SNX27 SNX3 SNX33 SNX5 SNX6 SOD1 SOD3 SORL1 SORT1 SPAG7 SPAG9 SPARC SPATS2L SPC24 SPC25 SPECC1 SPECC1L SPINT2 SPON2 SPOUT1 SPRY1 SPTAN1 SPTBN1 SQSTM1 SRA1 SRC SRCIN1 SRGN SRI SRM SRP14 SRP19 SRP54 SRP68 SRP72 SRP9 SRPK1 SRPX SRRM2 SRRT SRSF1 SRSF11 SRSF2 SRSF3 SRSF5 SRSF7 SRSF9 SRXN1 SSB SSBP1 SSNA1 SSU72 ST13 ST3GAL4 ST8SIA4 STAM STAMBP STAT1 STBD1 STC1 STIM1 STIP1 STK10 STK24 STK32C STK38 STK39 STK4 STRIP1 STRN STRN4 STX10 STX12 STX1A STX4 STX6 STX7 STX8 SUB1 SUGT1 SUMO3 SUPT16H SUPT4H1 SVIL SWAP70 SYAP1 SYMPK SYNCRIP SYNJ2 SYNM SZRD1 TACC1 TACSTD2 TAGLN TAGLN2 TALDO1 TARDBP TARS1 TATDN1 TAX1BP1 TAX1BP3 TBC1D10B TBC1D13 TBC1D22A TBC1D23 TBCB TBCC TBCD TBCE TBL1XR1 TCEA1 TCEAL3 TCEAL4 TCERG1 TCN2 TCOF1 TCP1 TELO2 TERF2IP TES TF TFAM TFPI TFPI2 TFRC TGFB1 TGFB2 TGFBI TGM2 THBS4 THOC3 THOP1 THRAP3 THYN1 TIAL1 TIMM50 TIMM8A TIMM8B TIMM9 TIMP1 TIMP2 TIMP3 TIPRL TJP1 TJP2 TLE3 TLK1 TLN1 TMA16 TMED4 TMED8 TMEM109 TMEM132A TMEM165 TMEM87B TMF1 TMOD3 TMPO TMX1 TNC TNFRSF10B TNFRSF12A TNFRSF1A TNFRSF21 TNPO1 TOM1 TOM1L2 TOMM34 TOP1 TOP2A TOR1A TOR1AIP1 TOR1B TP53 TP53BP1 TP53BP2 TP53RK TPD52L2 TPI1 TPM1 TPM3 TPM4 TPP1 TPP2 TPR TPRKB TPT1 TRIM16 TRIM21 TRIM25 TRIM28 TRIM44 TRIO TRIP10 TRIP11 TRIP13 TRIR TRMT112 TRMT6 TRNT1 TSC22D4 TSG101 TSLIG1 TSLIG3A TSN TSNAX TSPAN9 TSSC4 TTC1 TTC38 TTC9C TUBA1C TUBA4A TUBB TUBB2A TUBB3 TUBB4B TUBB6 TUBGCP2 TUBGCP3 TUFM TWF2 TWSG1 TXLNA TXNDC5 TXNDC9 TXNL1 TXNL4A TXNRD2 TYMS U2AF2 UAP1 UAP1L1 UBA1 UBA2 UBA3 UBA5 UBA52 UBA6 UBAP2L UBE2I UBE2K UBE2L3 UBE2L6 UBE2O UBE2R2 UBE2V1 UBE2V2 UBE2Z UBFD1 UBL5 UBL7 UBLCP1 UBQLN4 UBR4 UBR7 UBXN1 UBXN4 UCHL5 UFC1 UFD1 UGDH UGGT1 UGP2 ULBP2 UNC119B UNC45A UPB1 UPF3A UPF3B UQCC3 UQCRH USO1 USP10 USP14 USP15 USP28 USP39 USP5 USP7 USP9X UTRN UXS1 VAMP3 VAMP7 VAPA VAPB VASN VASP VBP1 VCL VCP VEGFA VEGFB VEGFC VIM VPS16 VPS25 VPS26A VPS35 VPS37B VPS45 VPS4A VPS4B VSTM2L VTA1 VTI1B VWA3A WAC WARS1 WASF2 WASHC2C WASHC3 WASL WBP11 WDFY1 WDR1 WDR44 WDR45B WDR55 WDR77 WDR82 WIPF1 WIPF2 WIPI1 WNK1 XIAP XPO1 XPO7 XPOT XRCC4 XRCC5 XRCC6 XRN2 XTBD1 XYLT2 YAP1 YARS1 YBX3 YKT6 YLPM1 YTHDC1 YTHDF2 YWHAB YWHAE YWHAG YWHAH YWHAQ YWHAZ ZC3H14 ZC3H15 ZC3H18 ZC3H4 ZC3HAV1 ZC3HC1 ZDHHC5 ZFAND1 ZFR ZFYVE16 ZFYVE19 ZMAT2 ZNF185 ZNF207 ZNF622 ZNF713 ZNRD2 ZPR1 ZW10 ZYX
